Gene lists read by software from the paper's tables and supplementary files (Rummagene). Names were converted to human gene symbols, whatever the organism studied; row order is not kept.

Genes (6): CD14, CD163, CD40, FCGR3B, MRC1, VTCN1
Column: mmc1.pdf-15-Unnamed_0; mmc2.pdf-25-Unnamed_0

Paper: PMC13154253
